Source: Rummagene, which extracts columns of genes from supplementary tables. Genes are given as human symbols even where the study used another organism, and not in the table's order.

Genes (1166): BRS3, IFI35, ALDOB, TPPP3, SPON2, TNNI1, HLX, ABHD3, IL37, RPL36A-HNRNPH2, SNED1, AFP, TRERF1, SLC16A5, ADH6, SUSD2, ANO5, PRSS36, TSLP, ERICH4, APOA1, SMAD6, SPTBN4, HBB, NAGLU, TTC36, SEMA3D, IGSF11, SERPINA4, UBXN10, CELF2, TLX1, GCKR, PCDHB8, DEPDC7, CYP2C18, ATP8B3, VSNL1, FOXQ1, FA2H, PROCA1, H3C12, PRR15L, MGAT4C, SLAMF9, TIMP4, TMEM63C, PCK1, RDH12, NXF3, LAT, CBR3, C1orf226, CRACR2B, PHGR1, CCDC88A, SOX18, NARS2, PYCARD, CCN3, CRYBG2, DQX1, TM4SF4, IL20RB, SLITRK5, ADAMTS9, TMPRSS9, PRODH, RTN1, THRB, SLC47A1, KRT15, RAMP1, SLC25A18, PCDHA5, TOX, SEMA3E, ACE2, SFT2D3, CDA, UGT2B7, TMT1B, ACSM3, ZNF365, AKR1B10, APOE, SPOCK2, F2, TM4SF18, UGT2B11, PGAP4, CCDC178, FSCN2, PHLDA2, MYL9, COL6A1, TMEM220, TMEM82, BAIAP2, DEGS2, TNFRSF11A, GLRB, GRIK2, SLC39A4, C8orf48, FOXRED2, SIPA1, NQO1, MLPH, APOH, CDK5R1, SLC4A11, MDK, TNFSF9, ABCC2, EBF4, TUBAL3, MRPL22, OTX1, CDC14A, MTMR11, SBK3, FN3K, HEPACAM2, SCGN, RND1, CAPN12, ANXA10, CYTIP, ABCA7, SLC25A21, MRPS23, RIMKLA, OTUB2, MALRD1, TPM2, TRPV6, RAB15, RPRM, CDHR5, STK32A, SCPEP1, GSTA1, FRMD5, DUSP19, VMP1, RASGRF2, P4HA3, DZIP1L, EID3, GGT1, CD177, KRT75, ATOH1, TRPM4, EPHA4, COL6A3, PACSIN3, PNMT, DBH, SH3RF2, EFNB1, ABTB3, DHRS9, CDH3, CCDC190, MLLT11, EPS8L3, AP1M2, CNTNAP1, MALL, RAB11FIP1, NAP1L3, PITX1, RASA3, RASL10A, RRAS, RBPMS2, HOXB5, CNIH2, NCAM2, IFITM10, RARB, APOA4, HEXIM1, PRDM8, INKA1, HHLA2, CD8A, DUSP15, GRAP2, RAC2, EMB, PTPRH, TMEM253, APOL4, LHFPL6, ANXA3, NEK10, HPGD, AKR1C2, TMEM154, GRAMD1B, KCNN4, KRT19, VWA1, PCDHAC2, CDC42BPG, CDH15, HMSD, PCDHB2, TMEM86B, ITGA4, LGALS9, NUDT17, TMEM45B, TCFL5, DUSP4, ACOT11, UGT2B10, IGFBP6, C1QTNF12, LAD1, PANX2, C8A, DAO, LAMP5, LY75, ENDOD1, IGLON5, PLA2G2A, IFNE, SLC16A4, LCP1, SHANK3, BCAN, CARD11, TNNT3, PDGFRA, SGCA, SULF2, LSAMP, CEACAM1, PKP3, PHACTR2, PDE2A, SLC1A5, GTSF1, C20orf141, CABLES1, PTPN22, LPCAT2, ROR1, MRGPRF, BAMBI, DPY19L2, GUCA2B, RSPO3, C8G, AGXT, RGS2, VSIG10L, MMEL1, PTPRN2, CSMD3, CHST4, TMTC1, ABHD17C, LRRC34, ACSF2, CD53, CLDN15, EREG, KALRN, ARL14, F3, LRRC4B, SELL, RAB34, FLRT1, ADH1C, ZNF585B, MUC19, FABP4, ACTN2, NHERF4, EBI3, CIDEC, AQP11, GABRA3, BAIAP3, SLCO2B1, TJP3, BST1, CALCRL, H4C3, SUCNR1, CARNS1, MAMLD1, TACO1, AGT, ARHGEF26, GCOM1, GOLGA7B, MYO5A, METRN, C11orf86, GLYCTK, SYTL1, BMP3, CD3D, SNAI2, MUC17, TESMIN, PI3, COL28A1, CROCC2, IL1A, COXFA4L3, DEFA6, STK26, LUM, RAPGEF4, ERLN, FAM177B, SPRR2F, PLCXD3, GPR158, SYNGR4, CHD3, CD68, RIMS3, AASS, SERPINA7, CCDC181, RNF145, HOXA13, IL3RA, CDH5, KCNK6, JAML, KRT20, ITGB4, TINAG, TMEM92, TFCP2L1, CCR1, QPRT, LCN2, SCML1, HSBP1L1, LUZP2, TCAP, CCRL2, SEMA6B, GPR153, KRT16, TMEM273, GPR68, KHDC1L, NOS1AP, GCNT3, SLC5A11, KLF5, IL7R, BCL2L15, FABP1, GALK1, C20orf204, TFDP1, MUC1, SERPINB4, HLA-F, NCKAP5, ZFYVE28, CLMN, TMC7, GPR132, SYTL5, ETV7, LIN28B, NCR3LG1, GPR150, ARHGEF16, RGS4, PCSK9, AADAC, MUC5AC, TESC, SERPINA5, SPOCD1, PKIB, PROCR, PRKG2, NT5M, HYAL4, NRP2, NAP1L2, SNTG1, CACNA1C, SLC29A4, ACOT4, LETM2, CAMSAP3, CEBPA, ANGPT1, KCND1, NECTIN1, HOXB6, PHKA1, DEF6, RAB25, PRICKLE2, FLVCR2, CDHR2, KLK6, MLKL, TTYH2, SLC5A9, ZNF703, C20orf144, PPP1R1C, CRACD, PDZK1, CSMD2, NPB, ASB9, CORO2A, DEFB4A, TFF2, CFAP95, PAK1, OTULINL, PLPPR1, COL7A1, C9orf57, TMEM158, PTK6, PRRG2, ITPKA, SYNJ2BP-COX16, FCGRT, KCNQ5, FAM13C, EMP1, SMPX, CCDC69, GNG2, BPIFB1, IL1B, CALHM2, POU2F3, CALHM3, DNAJC5B, AOAH, FTCD, ROS1, CPB2, PLEK2, SLAMF7, DLL3, RNF135, OAF, ID1, ACOX2, DKK1, TTYH1, NHERF2, UNC13D, PIK3C2B, EN2, KCTD15, CXCL13, ADPRHL1, CD44, TFF1, OLFML2B, UGT2A3, PAGE5, REEP6, FGF14, EPHB6, PLEKHH2, CHAD, SACK1G, CYP4F3, WNT7B, ADGRF4, SLC3A1, TRPC1, TNFSF13B, LRRC31, CYP4B1, DDO, ITPRID2, PCDHGA3, MISP, MICALL2, PLAUR, ADAP1, PSCA, GABRB3, SAMD9, GLYATL1, FPR1, MTHFS, TYRO3, SULT1A4, NHS, MYO5B, BEGAIN, SLC22A3, GBA3, SMIM31, PCDH7, CBS, CREB3L1, GDPD1, LONRF2, CAPN9, MAPK15, C6, BTC, CDC14B, EPHB2, GRIA1, NPL, CA13, ACVRL1, OSBPL5, TNFRSF10C, NAV3, DUSP9, SERPINB5, CPM, MBOAT2, SMIM24, AMIGO2, NOS3, LAMA4, ADAM8, BARX1, SAMD11, WNT4, NIM1K, LEF1, TMEM26, BAG2, IL22RA1, RERGL, DENND2C, ANO9, SPTSSA, GAL3ST2, DUOXA2, PPP2R2A, CRACDL, SPTSSB, SERPINA11, CHURC1-FNTB, SOCS2, TMEM178A, HSD3B1, TCF7, ADAMTS15, ESAM, BTNL8, MPZ, COL9A3, PRKCZ, PRSS3, GSTT2, MAP2K6, ZPLD1, KANK3, NAT1, CXCL16, BRINP3, RNF43, NCS1, SAMD9L, LRRC17, APOC2, NOX4, AIFM3, MSX1, PCYOX1L, SLC8A1, CYP2C9, HS3ST3A1, TMEM239, EPN3, GALNT5, UGT2B4, PLA2R1, TM4SF19, EBF1, CTBP2, CYP3A5, SFRP4, ABCA13, HMGA2, FERMT3, MANEAL, PODN, FAM9C, SP140L, FCHO1, CD69, MAB21L4, CPNE5, EGFL7, CFAP300, GLI2, JPH1, SLX1A, DNAJB12, TRAM1L1, GREB1L, TNS4, SLC17A8, ADAMTS6, ANPEP, CABP7, MBLAC2, EN1, CALB2, ADAMTSL2, WNT5A, ITPKB, CEMIP, FMNL1, MFNG, GSTA2, STK33, SMIM5, BRCA1, GYG2, PCDHGB2, CPVL, MESP1, SPINK13, ETV4, HEXIM2, L3MBTL3, HMGA1, PDE1B, COL13A1, TSPAN8, ELFN2, GLUD2, HOXD13, PRR5L, CD300C, FAXDC2, CNTN3, STRIP2, CNGA3, CACNA1H, TMCC3, MORC4, PWWP2B, SDR16C5, GLTPD2, DGAT2, PARM1, IDUA, CNFN, PCDH9, SLC25A42, NBPF4, UGT2B15, MUC13, APOC1, CD70, RPP25, HTR1D, OSBP2, STARD8, SEMA7A, JDP2, POSTN, NPAS1, VWA7, EFR3B, ECM1, PXMP4, UPK3B, ADAMTSL5, ABHD14A, ZNF215, FAM78B, SSTR1, CDH17, S1PR4, RNASE1, GFAP, SLC7A7, HSD3B2, COL6A2, ZYG11A, LRRC37A3, KCNAB2, DUOXA1, BDNF, C5AR1, MMP19, COL1A1, APOBEC3D, CLDN14, RIN1, NRXN2, UCN2, MOGAT3, ZC4H2, CTSS, CABP4, DHRS2, TP53I11, SLC51B, B3GALT5, FBXL7, PBX3, SPNS2, CAMK2N1, IGSF10, ACBD4, PHYHIP, ACSL5, CHST3, ADGRG6, PLCB2, KLK1, CACNA2D4, CTH, PNPLA3, CLTRN, ATP6V0E2, PODXL2, GCH1, LBH, PALM, FLI1, PRDM1, LARGE1, DUOX2, FERMT1, GDAP1, HRCT1, AZGP1, APLP1, CORO2B, WNT3, CELSR1, NAGS, TGM4, SCN3A, FDCSP, STRADB, HHLA1, CGB5, CAMK1, CYP2B6, ADAM2, SLC38A11, FMO3, JUP, ADAM28, GATA3, NPIPB9, CSGALNACT1, LTF, FXYD5, ELK3, LYPD1, NAV1, PCDH19, S100A3, SPINK5, SLC68A1, LYN, SDSL, JHY, HR, MFAP4, AIM2, SLC46A3, DOCK10, TMEM150B, FAM81A, COBL, SPINT1, DUOX1, HES6, PRAP1, PRR5, TLR1, PAEP, SPTBN2, BEST2, ACKR4, PVRIG, SULT1B1, CYP4F2, IL18, KCNMB4, SPAAR, CHRNE, ASPDH, MYO18A, RIN3, CARD14, SLC39A5, FCHSD1, ZNF593OS, MOXD1, MESP2, TNFAIP6, IGF2BP2, AFM, ACOT1, POLR3G, CDC42EP2, TPSG1, FCGR2A, NSMAF, PDE1A, IGDCC4, PRKCA, MYLK, B3GNT3, PDE3A, TRIM54, CFD, NEU4, MLXIPL, NRK, MS4A8, GALNT6, STEAP1B, CYP27A1, SMIM3, PAPLN, MICU3, FLNC, PLCE1, GALNT7, ECM2, SLC26A1, CYP2C19, ADH4, CABCOCO1, RILPL2, ANKS4B, SHROOM3, COL5A3, GPER1, SOX15, C14orf180, PELI3, LHX8, F7, USP2, KCP, FMO5, GGTLC2, AMIGO3, ATG9B, F10, CADM4, MYO1A, SIX1, SRPX2, UGT1A4, PRDM16, ODAD3, FNDC4, EDN3, BIK, GATA6, ID3, GPX2, PPARG, GNAS, CDH8, TLX2, GALNT10, GJB3, LRRC8C, ZNF706, TRIM45, STEAP2, HAO2, PDGFRB, NPNT, SOX2, CREG2, ALPI, BMP1, S100A4, ITPRIP, CHST11, KLK8, TAT, AKR7A3, BEST3, DEFB1, MSLN, ARAP3, STX1A, ADAMTSL4, PDZD7, HSH2D, ITGA2B, ZDHHC1, TRPM6, SLC7A11, OSBPL1A, OPRL1, LDHD, CES1, ALDH3A1, TCN1, ZNF280A, PTPRU, KCNC3, PPP1R14D, NLGN3, RGS22, SYT9, CEP126, MXRA8, WDR17, PYGM, CYTH4, TAC3, UGT1A9, DIO2, KCNK9, CACNA1I, UTS2B, LRFN4, NR5A2, TCIRG1, LSP1, ELOVL4, PRODH2, ST8SIA6, TFAP2A, LIPH, DNM1, C10orf90, LY6K, HSPG2, MAPKAPK3, ADAM11, PLAU, HIF3A, BCL11B, FOXG1, RIOX1, APOC3, NMUR2, GLIPR1, CFAP299, ANKRD40CL, FAM81B, EFNB2, IFNA1, P2RX6, ALOX12B, GSTCD, ADAM19, OSCAR, SLC1A7, CCR10, VCL, SLC6A15, FOXP1, GRIK4, TUBB4A, KRTAP21-2, NRGN, ITGB6, RUNDC3A, AXL, CCDC80, MCOLN3, TSPAN5, ZNF839, TSKU, KRTAP5-8, C17orf107, LRRC56, GAMT, REG4, ALDH1A1, C6orf132, APOL1, DTNA, DCX, CGB8, CYP4F12, FAM167A, CPA6, IRF6, LGALS2, VSTM2L, SLC2A5, SRRM3, SMKR1, KRT79, HGF, SLC35F2, SLC15A1, DDC, BLMH, CEND1, PRR15, LRP1B, CHAC2, CLMP, SSTR5, KLK13, ARHGAP10, JPT1, STK31, SACK1B, NRTN, STEAP1, SPOCK1, SGCE, PLXNA4, P2RY2, MYOM3, SERPINB3, RGPD2, CAPN6, SPHK1, GPD1, SLC2A2, VDR, IL13RA2, ANGPTL5, AVPR2, PLXNA2, RPTOR, ALDH16A1, BCHE, AR, GCK, MEIG1, ADAMTS12, STIMATE-MUSTN1, SLC49A3, EIF3CL, NME5, AICDA, SEMA3C, ANKRD7, MUC5B, CTSH, CLDN7, OSR2, CRIP1, PLEKHG6, PDGFA, DAPL1, SPP2, THBD, NKX3-1, ABCB9, TNNT2, CYP2S1, C1orf116, LYNX1, S100G, SFN, KIAA1549, CYP2U1, H2BC18, SARDH, PON1, BMP4, COTL1, XKR3, PLXNB3, PNPO, MST1R, FGF5, ADRA1B, TPBGL, CD33, MPP1, CTSV, NRP1, MAP1B, PNP, H4C8, CDH9, RAB26, AKR1C1, CDKN1C, GATA2, GPR35, SEPTIN4, FAM151A, SLCO1A2, ST14, TMEM171, EEF1A2, CGREF1, RENBP, DNAAF19, MOB3B, FOXS1, RAB27B, IQGAP2, FOLR1, SEMA3A, TENM4, CALML4, KYNU, RNFT2, NR1I2, SSX1, THRA, MGP, TMEM163, WNK4, PLPP2, CCN4, CPXM1, BATF2, SPRED3, TSPAN10, GJB1, IGSF1, GIPR, SMPD3, PDE4B, FOXD1, HMGCS2, MCF2L2, ANK3, ITGA3, ITGA11, OPN4, ANKRD9, GPD1L, ATP10A, OLFML3, SLC7A8, SH2D4A, SLITRK6, UBLCP1, LFNG, SP8, PRSS23, CLDN2, HECW1, NR2F1, MARVELD3, UBXN8, TMC6, SCRN1
Column: oncotarget-08-49839-s002.xlsx-KI2367Higherexpression-Differentially_Expressed_Genes_DEGs
Caption: in KI2368; these genes included drug target-related genes such as PDGFA, PDGFB and PDGFRA (**Supplementary Table 1**)

Genes (1171): KLK8, OAF, HSPG2, SIX1, C10orf90, IL22RA1, GATA2, SUSD2, FXYD5, OSBP2, ZNF706, AMIGO2, NAGLU, PCK1, FMO5, PIK3C2B, TCF7, SPTBN4, SNTG1, EPS8L3, HLX, APLP1, ACSL5, CCR1, VSNL1, PITX1, LY6K, VWA1, CADM4, LDHD, HES6, JUP, SCX, FBXL7, ANGPT1, NAV3, FOLR1, LRRC56, MEIG1, REEP6, GRIK2, NECTIN1, EBI3, HSBP1L1, ROR1, NEFL, RUNDC3A, RTN1, C9orf57, SCN3A, CEBPA, CYP2C18, C8G, TINAG, ELK3, DGAT2, CDC14B, TPM2, KRT19, TMTC1, AFM, SPRR2F, UGT1A4, PAK1, CRACD, TMEM45B, RNASE1, IL18, ABCC2, ARHGEF16, MESP1, NR1I2, BRINP3, PRODH, TOX, LAMP5, SLC68A1, BARX1, LEF1, PHGR1, WNT4, POLR3G, SPON2, TSPAN10, SLC7A11, SMIM24, CCDC190, PRDM1, VSIG10L, TSLP, MS4A8, HSH2D, RIN1, ADAMTSL5, HHLA1, ADAMTSL2, TMEM163, CHN2, AKR7A3, PRKG2, PCDHAC2, ZNF839, CCL15, ARAP3, ADAP1, CACNA1H, GLI2, FOXG1, SARDH, ABCA7, CD3D, P2RY2, PHLDA2, KIAA1549, PLAU, IGDCC4, CFD, DPY19L2, LPCAT2, COL1A1, TNNT3, ZDHHC1, CYP4B1, ALOX12B, ANKS4B, TNFSF9, NCKAP5, COL7A1, TMEM239, CYP2S1, CALHM2, HBB, SAMD9L, SPOCK2, ETV7, ENDOD1, RBPMS2, POU2F3, NHERF2, TMEM158, CD300C, IGSF10, FGF5, SPTBN2, VCL, SERPINA4, ADPRHL1, SLC39A5, ZC4H2, TMPRSS9, H2BC18, LONRF2, STK31, CDH8, ADAM28, PODN, APOL4, PLEK2, FCHO1, GLUD2, FCGBP, SLC2A5, KRT16, CRYBG2, SEMA3E, ARL14, TMEM150B, CACNA2D4, DHRS11, CCDC80, ACOT11, ADH4, CCDC69, FLNC, MGP, HEPACAM2, S100A3, SMPX, UGT2B10, CT45A6, TFAP2A, SPRED3, SLCO2B1, MISP, CYP2C9, SYTL5, RGS4, EN2, PHKA1, RIN3, ANK3, CHD3, HHLA2, DNAAF19, CELSR1, PPP1R1C, AICDA, PRR15, BTNL8, TRPC1, SLC3A1, TACO1, RAB25, C8A, C1QTNF12, CRIP1, DUOXA1, SPTSSB, PGAP4, SLC7A8, CLMP, MAB21L4, PLXNA4, KCNK6, NPAS1, TRPM6, CTSS, MCF2L2, CYP4F12, PCDH19, ADAMTSL4, GUCA2B, CD68, DBH, LHFPL6, STEAP2, MRGPRF, CREB3L1, FMNL1, DLL3, WNT5A, DEFB1, LRRC34, SPTSSA, BCL2L15, ITGA2B, EREG, SLC1A5, FAM81B, KCNMB4, SCGN, IL1A, GDAP1, PRKCZ, CLMN, KRTAP5-8, PDZD7, PAPLN, DNM1, SLC2A2, AGXT, MBLAC2, CXCL13, LGALS9, DNAJC5B, IL3RA, SFRP4, TLX1, SLAMF7, FTCD, EPHB2, TGM4, MPP1, DEGS2, SMIM5, MAP1B, SERPINA5, OTX1, CEP126, TNFSF13B, SPOCK1, APOE, RAPGEF4, CDHR2, PDGFRA, FRMD5, PRAP1, SERPINB3, C14orf180, CYP2B6, DNAJB12, TNFAIP6, GCK, NRGN, UGT2B11, BRCA1, AP1M2, CRACDL, ZPLD1, BAIAP3, NRP2, FAM13C, MALL, NRTN, CCDC181, JHY, P4HA3, CHAD, MCOLN3, PLEKHG6, MTMR11, MFNG, PCDHB8, SNED1, PRR5L, SULF2, NEU4, BMP3, BMP1, HEXIM2, OPN4, TMEM26, ACOX2, NAP1L3, FCHSD1, ACSM3, ADAM2, DHRS2, VSTM2L, CCL5, GPR68, TM4SF19, LRP1B, S100G, CCDC88A, APOC1, CGREF1, CTSH, TMEM63C, PDE4B, COL13A1, SLC6A14, CSGALNACT1, LCN2, GLIPR1, ADAMTS12, SLC47A1, TMEM86B, PCDH7, CTSV, SEMA7A, SPOCD1, RARB, CA13, MLXIPL, NBPF4, COL9A3, KCNK9, GPR132, CFAP300, CXCL16, LRRC17, MMEL1, MANEAL, ITPRID2, FSCN2, LUZP2, LETM2, DUSP9, SFT2D3, ITGB6, PDZK1, SHROOM3, UCN2, PLXNA2, SLC26A1, PROCR, FN3K, IFNE, NMUR2, CYP4F2, PTPRN2, ALDH3A1, AVPR2, EGFL7, CPM, IL1B, RERGL, PRDM8, WDR17, BCL11B, AKR1C1, PALM, CABP7, TM4SF18, TMCC3, MYO5A, SAMD11, LRRC8C, EPHB6, ZFYVE28, PRR15L, AADAC, ANKRD7, JPT1, NAP1L2, GAL3ST2, CARD11, WNK4, CREG2, SULT1A4, SOCS2, GLYATL1, ANO5, EBF4, LRFN4, ITGA4, RNF145, DOCK10, LRRC37A3, F10, C8orf48, BEST3, FGF14, METRN, DDC, DKK1, FCGR2A, NQO1, SSX1, TRPV6, SOX18, GCOM1, CAPN6, DUSP15, RPRM, APOH, BRS3, CDHR5, UGT1A9, CNTNAP1, ZNF703, PCYOX1L, SACK1B, MDK, RAB11FIP1, IL13RA2, PODXL2, PTK6, KCP, STIMATE-MUSTN1, PLA2R1, RASL10A, ADAMTS6, ABCA13, TENM4, DAPL1, IFI35, PCGF2, CD177, APOL1, POSTN, ALDH1A1, PRSS3, CNGA3, SERPINA11, ZNF215, ELFN2, EIF3CL, ANXA10, GRAP2, PPP1R14D, GPX2, SEMA3A, SUCNR1, ITGA11, SLC39A4, ATOH1, EPN3, PCDHGA3, SMPD3, KALRN, NR2F1, ZNF280A, MOB3B, CCR10, H3C12, SLC35F2, SCML1, UGT2B15, SLC16A4, C1orf116, MTHFS, FPR1, DENND2C, PAGE5, GCH1, TMEM92, HGF, SPNS2, PPARG, ARHGEF26, SYT9, ALDOB, SOX2, BEST2, TRIM54, HYAL4, PARM1, SLC25A21, HPGD, COL6A1, SEMA3C, STARD8, ADGRG6, TNFRSF11A, IGSF11, LARGE1, ADH6, TPSG1, TMEM220, CYTH4, HOXB5, RND1, QPRT, BDNF, CGB1, CEACAM1, THRB, SLAMF9, MST1R, UBXN10, GIPR, CALML4, FAM81A, GABRA3, NSMAF, CDA, BLMH, SLC29A4, TFCP2L1, TSKU, ACOT1, HECW1, FAM177B, ACSF2, PCDHA5, SDSL, JPH1, COL6A2, PAEP, PCDHGB2, HMGCS2, PBX3, PACSIN3, ARHGAP10, OLFML2B, LIPH, EFNB1, STRIP2, TMEM154, CD53, JDP2, CNFN, GALNT10, BCHE, SERPINB4, TCN1, RPP25, KCTD15, C11orf86, SYTL1, SACK1G, S1PR4, EEF1A2, PRSS36, MMP28, SLC8A1, IL20RB, PWWP2B, AOAH, CDC42BPG, MAMLD1, BTC, SYNGR4, IDUA, BIK, AIFM3, VWA7, SEMA3D, NAT1, SPINT1, NR5A2, PLAUR, KCNQ5, ROS1, F7, RDH12, PRR33, FAM78B, ST8SIA6, FAXDC2, GSTCD, TLR1, ODAD3, AIM2, SOX15, INKA1, GSTT2, CYP2C19, CAMSAP3, MUC17, NME5, CACNA1I, CHURC1-FNTB, TUBAL3, TTYH1, FOXRED2, TFF2, ZYG11A, PNP, MYO5B, NUDT17, AXL, FOXS1, CHST11, F2, CLDN15, UGT2B7, SP8, PROCA1, GRAMD1B, CLDN2, CABP4, UGT2B4, ELOVL4, OLFML3, PRICKLE2, SFN, DAO, WNT3, PRRG2, STK32A, FA2H, ERICH4, TMEM273, NOX4, THRA, ASPDH, FERMT3, ADAM11, CELF2, GDPD1, NT5M, ANKRD9, AR, APOA1, AKR1B10, GPR158, SMAD6, PI3, SGCE, MUC5B, PELI3, OSBPL1A, CEMIP, LSP1, ANGPTL5, TNNI1, MXRA8, SSTR5, LY75, EBF1, TIMP4, MYLK, STEAP1, MOXD1, CDK5R1, CABCOCO1, KLF5, CCDC178, PPP2R2A, MYO18A, ALDH16A1, LCP1, STX1A, TTC36, C6orf132, UNC13D, SEMA6B, PNPO, ATG9B, NOS3, LAMA4, PNMT, TCAP, UGT1A3, TTYH2, RRAS, HSD3B1, CPVL, IRF6, STEAP1B, GNAS, AFP, TMEM178A, FABP1, SERPINB5, COL28A1, OTULINL, MUC1, KCNN4, LYNX1, PDGFA, PTPRU, ERLN, NKX3-1, SULT1B1, AASS, RGPD2, CCL14, ETV4, H3C8, PANX2, MLPH, XKR3, CCN4, MESP2, KYNU, ID3, LRRC31, CSMD2, ABHD17C, CORO2B, ITPRIP, TNFRSF10C, HMGA1, DTNA, ANO9, CPNE5, SLC25A42, KRT75, APOBEC3D, KLK13, CDKN1C, CD69, CES1, FDCSP, DDO, KRT79, HOXD13, SP140L, TJP3, HMSD, CAMK1, SSTR1, RPTOR, LYPD1, CLDN7, DUSP4, GSTA2, PKIB, TSPAN8, CTBP2, SLC5A11, DUOX2, CEND1, CLDN14, GLYCTK, SLC1A7, SH2D4A, CFAP299, GJB1, L3MBTL3, CYTIP, DTX2, DZIP1L, MLKL, MYO1A, H3-7, PCDH9, PSCA, MPZ, HRCT1, DUOX1, MMP19, CDH3, CD44, SLC5A9, TFF1, RNFT2, BPIFB1, PON1, CDC14A, RAB27B, AZGP1, ABHD14A, WNT7B, THBD, ATP10A, TRERF1, BMP4, HS3ST3A1, EPHA4, GPD1, CHAC2, NCAM2, HLA-F, S100A4, LYN, MBOAT2, GPD1L, ATP6V0E2, PDE3A, SPHK1, GBA3, ADH1C, C6, CD33, MAPKAPK3, BATF2, P2RX6, FOXP1, KCNC3, GAMT, CLTRN, IL7R, ADRA1B, GCKR, SHANK3, TCIRG1, GABRB3, LGALS2, UBLCP1, SLC46A3, IGF2BP2, NRP1, PRDM16, MYO15B, IQGAP2, LSAMP, SELL, PTPRH, FLI1, CALB2, OSCAR, TESC, TRAM1L1, BEGAIN, RSPO3, OSR2, COTL1, NAGS, MRPS23, TMEM171, DEF6, CDH5, PRSS23, COL5A3, TCFL5, CD70, RILPL2, NUDT18, PDE2A, FMO3, GJB3, MICALL2, TM4SF4, IGFBP6, ID1, HOXB6, PHYHIP, GPR150, USP2, UPK3B, CAPN12, KLK1, LTF, ANKRD40CL, HR, NPB, TMC7, TMEM253, COBL, NPL, GGT1, NHERF4, GLTPD2, MAP2K6, PLCXD3, FERMT1, IGSF1, STRADB, PYCARD, RGS22, ABTB3, TMT1B, HGH1, SMIM3, HIF3A, RENBP, DEFB4A, GPER1, LFNG, HEXIM1, CPXM1, TUBB4A, SLC6A15, SLC49A3, ADGRF4, PXMP4, CAPN9, SGCA, ASB9, RIMS3, EN1, DHRS9, ZNF816-ZNF321P, MRPL22, CSMD3, CYP4F3, NAV1, NPNT, CHRNE, KRTAP21-2, BAMBI, ECM2, C1orf226, CHST4, SPINK5, SRPX2, SLCO1A2, APOC2, DCX, TRIM45, ALPI, ADAM19, ITPKB, FABP4, HAO2, AMIGO3, CHST3, SLC38A11, MSX1, EFR3B, CABLES1, CYP2U1, ZNF585B, CBR3, STK33, SERPINA7, GATA3, TESMIN, CYP27A1, CDH9, AQP11, CDH17, TNNT2, CDH15, SH3RF2, MOGAT3, CD8A, ABCB9, MALRD1, ATP8B3, RGS2, SLC16A5, H4C3, LHX8, FAM151A, FLRT1, SNAI2, SPATS1, LRRC4B, KCNAB2, EID3, SPINK13, KLK6, PRR5, ACBD4, FNDC4, CNIH2, PRODH2, VMP1, CBS, ITGA3, NRXN2, UBXN8, KCND1, CALHM3, SLITRK5, PKP3, MYL9, PLEKHH2, NOS1AP, BAG2, ACE2, F3, TNS4, GALK1, CIDEC, C20orf144, ST14, BST1, NCS1, IFNA1, GREB1L, DUOXA2, GNG2, CARD14, NLGN3, F8A2, NXF3, RAMP1, CNTN3, SAMD9, ESAM, PRKCA, DUSP19, PDGFRB, GRIA1, FAM167A, EDN3, JAML, MYOM3, HTR1D, B3GALT5, ITGB4, MGAT4C, RASA3, SCRN1, FCGRT, KRT20, PLA2G2A, C20orf204, UTS2B, UGT2A3, RNF135, RAC2, APOC3, CGB5, CRACR2B, OPRL1, MLLT11, TSPAN5, PHACTR2, ACVRL1, ADAM8, BAIAP2, PTPN22, ADAMTS15, SRRM3, VTN, PLPP2, AGT, TMEM82, GRIK4, GPR35, TAC3, LUM, TRPM4, CACNA1C, SLITRK6, TP53I11, DEPDC7, CPB2, KRT15, GCNT3, PCSK9, PYGM, MFAP4, FOXQ1, SLX1A, MSLN, PVRIG, CTH, CYP3A5, SPP2, RASGRF2, CAMK2N1, COL6A3, TLX2, ANXA3, NRK, GPR153, C5AR1, APOA4, LAT, HSD3B2, GLRB, SLC7A7, HMGA2, CISD3, NARS2, EFNB2, CPA6, GSTA1, ECM1, MORC4, PNPLA3, SCPEP1, NEK10, SLC15A1, GYG2, GALNT6, GGTLC2, MICU3, PLCB2, H4C8, ARHGAP23, GATA6, ACTN2, IGLON5, C17orf107, IL37, DIO2, COXFA4L3, CARNS1, SIPA1, MUC5AC, CORO2A, RAB34, PLXNB3, GALNT7, CCRL2, FAM9C, RAB15, PDE1A, CFAP95, OSBPL5, AKR1C2, DQX1, ANPEP, EPOP, MARVELD3, TPPP3, TFDP1, REG4, SLC25A18, GALNT5, SLC17A8, GFAP, SLC22A3, PDE1B, TMC6, ABHD3, MAPK15, PCDHB2, GTSF1, BCAN, RIMKLA, DEFA6, OTUB2, ADAMTS9, LIN28B, IFITM10, LAD1, ACOT4, CDC42EP2, ITPKA, ZNF365, GOLGA7B, MUC19, MUC13, RAB26, HOXA13, TYRO3, RNF43, VDR, EMP1, NHS, EMB, TAT, B3GNT3, SDR16C5, CALCRL, SLC4A11, KANK3, LBH, BACC1, PLCE1
Column: oncotarget-08-49839-s002.xlsx-KI2367Higherexpression-Unnamed_1
Caption: in KI2368; these genes included drug target-related genes such as PDGFA, PDGFB and PDGFRA (**Supplementary Table 1**)

Genes (661): PDZD2, ALDH8A1, SCAI, ZNF334, LOX, HPR, KCNJ16, ARNT2, SCIN, POU3F3, C5orf46, ARG1, MYEF2, C4BPA, SLC34A2, UPB1, UNC5B, PPP1R14C, CFHR4, A2M, SDR42E1, CLU, SH3PXD2A, BCAM, DYNLRB2, NCAM1, SULT2B1, LRP4, CRMP1, ADAM33, RARRES1, CLDN16, CASR, NRCAM, MCHR1, SYT17, ABLIM2, C9, AOC3, SAA2, ANKRD6, MT1G, CPB1, CNKSR1, SLC13A3, SAA1, RFX1, SESN1, DDIT4L, SPECC1, IRS2, ARMH4, OSGIN1, SMYD3, CXCL10, EHD3, CPA5, ADCY5, CDH16, GOT1, COL22A1, SNAP25, CHAC1, ZSCAN18, RAMP2, PTGER3, SLC28A1, PKD2, SCGB2A1, SAA2-SAA4, GAD1, WFDC2, COL4A3, CTHRC1, CD300A, IRF8, PAX2, SMO, PXDN, RPS6KA2, LBP, GOLGA8Q, MXRA5, MYLK4, CERCAM, B4GALNT1, DOCK11, ADAMTS1, GOLGA8M, PHIP, LRRC41, ZNF136, PTGS1, GLDC, GPLD1, ANKRD1, RCBTB2, GPX3, TMEM121, WSCD1, RAB3IL1, LDB2, DNAI1, TGFBI, HP, SMTNL2, VSIG10, ASS1, SLFN11, PSAT1, SLC1A6, PHLDB2, IGFBP7, SLN, ZBTB10, HLA-DPA1, EGFL6, MMP2, DNAH9, TAL2, HCAR3, PGA3, BOLA2, BMPR1A, PHACTR3, COX4I2, BCL11A, SCNN1B, CHRDL2, SLC13A4, ENPP3, P3H2, KIAA1958, EYA2, SASH1, PID1, ERICH6B, SYNDIG1L, TRPM2, HLA-DQB2, OLFML2A, ZNF177, SOWAHB, FBXO6, AOC1, AKT3, KCNJ1, PTGES, KCNAB1, DNAI7, PAX5, C11orf96, NLGN4X, SEMA5B, KIT, ST6GAL1, PTN, TGFB1I1, MCTP2, CEP15, STOX1, PCDH10, SGIP1, EXOC4, OLIG2, F5, ABCG1, MEX3A, CCL2, CPLANE1, ZNF816-ZNF321P, ANO4, ARG2, IGFBP5, A4GALT, GRM7, TUB, VNN2, FAM20A, CUBN, ABCA4, TEKT2, HLA-DPB1, DSCAML1, ANKFN1, MB, FRG2B, TRIB3, PLEKHS1, HSD11B1, REG3G, LGI4, SDC2, CDHR1, ERO1B, CDH11, DAPK2, EPS8L1, IL17RB, ZNF439, CXCL8, ACKR3, CITED4, KCND3, FBXL16, DENND11, SERPING1, HCAR1, OLIG3, SLC7A5, KCNIP3, BHLHE41, ELAPOR2, SHC3, GRID1, ZNF83, CLDN3, ADD2, NOG, SERPIND1, KCNIP4, PRIMA1, PTGIS, PSORS1C1, HSPB7, DEGS1, MYRFL, SAMD14, CCL20, C4B, MYO3A, ZAN, PGA5, FGFR2, GPRIN2, GABRB2, OXCT1, LDLRAD4, DRAM1, CHST15, TCEA3, FMOD, OR2A1, P3H3, DLK2, ZNF470, ABI3BP, BPIFB2, ATP2B2, NAT8, NID2, SLC6A20, KCNS3, SLC25A27, TNFRSF19, PHGDH, MOCS1, CRYGN, MAP3K15, REG1A, MAGEB10, AMOTL1, HCAR2, ALKAL2, KMO, CLDN4, KCNK2, HJV, ZNF879, ZNF404, NRG4, CD72, RETREG1, NPIPA8, SCD, LAMA1, GPR37, DAAM2, CCN1, GABRA2, KLHL4, BRINP1, ZBTB41, RLN3, PTAFR, SORCS2, LOC730098, ST3GAL6, ZNF599, HPSE2, RASSF8, DMKN, TSNARE1, POU4F1, HAAO, HLA-DQA2, PGF, SLC2A6, NFKBID, PODNL1, CAMK1D, CLEC4E, CGNL1, PMEPA1, NXPH4, HOXD1, GALNT14, ARK2C, GPR85, ALPK3, CRLF2, TNS1, CADM1, TGM7, FAM107A, NKAIN2, DRD1, SCN4B, C4A, ZDHHC2, CAPN8, CYP7B1, DNALI1, PLXDC2, MLYCD, DTX1, SMAD9, ANKRD33, C3orf85, CD38, SLC6A3, POPDC3, FILIP1L, ACER2, PPM1K, BEND5, RAB6B, MPV17L, CLDN1, TNFAIP3, KCNS1, GVQW3, CD83, SLC1A4, CDH4, PABPC4L, CFHR3, MDGA1, CD37, NPTX2, NDNF, RNF180, LEMD1, MRAS, SMIM1, COLEC12, EXO5, ARL6, KIF5C, HTR6, PLAAT1, DCN, PDE10A, MYLIP, PALM2AKAP2, S100A1, SERPINF2, CELSR2, CBLC, PEX5L, FIGNL2, GPC5, FSTL1, SPP1, ZNF845, BDKRB2, CHDH, GLUL, KCNJ8, IL36RN, KLHL14, DOK5, RGS1, BPIFA2, UNC79, KCNJ5, CLDN10, HRH2, FIBCD1, CYP2J2, TENM2, SLC16A2, ME1, TMPRSS3, ILDR1, COL23A1, CLCNKA, TDRD6, VWCE, S1PR1, TEAD2, FOXL1, ATL1, SORCS3, CPN1, RABL6, CCDC186, TPST1, CDH13, PATJ, P2RY6, UST, CENPS-CORT, CSF2, IL32, IL6, MAFB, BCL2, TMEM139, MT1E, HCK, ACSM5, PDGFRL, PSORS1C2, ATRNL1, NYNRIN, SUMO3, LHX9, FRZB, IL27RA, IL20RA, GREM2, TRIL, TGM5, COL9A1, PTPRS, ITGB8, LRGUK, NR2E1, CFAP90, COX7A1, JPH2, SLIT2, SMARCA1, DUSP8, PROSER2, PLCXD2, NSUN7, RNF186, PDP1, INHBE, STK32B, RALYL, TMEM200C, TMEM266, ORM2, NR0B1, CYP1B1, VCAM1, ASPHD2, B3GNT8, PPFIBP1, WNK2, ADGRG2, RASSF2, SH3RF3, EFEMP2, FBLN1, C1R, EVC, SLC16A6, RIPOR3, SLC25A33, HLA-DQB1, COL8A2, PDE9A, RAPGEF5, MEGF11, DLL1, MAP2, PROX1, HLA-DRB1, CRYAB, CYP39A1, FFAR2, CFAP43, NKAIN4, ARMC3, STON1, SSPN, MAP3K1, AMOT, MAP6D1, CASP14, SLC38A4, SLC17A2, CCDC183, TAFA2, BATF, ARHGAP44, POU5F1, RNF144B, MBNL3, NOD2, DOC2A, CCDC8, CLCNKB, PLEKHF1, NR4A1, RNF212, CYP26B1, BDKRB1, FXYD2, DYRK4, LRP2, MID1, SLC43A2, CLCN4, SLPI, BEX4, OLIG1, CD74, UGT3A1, GABRR2, COLEC11, RIBC2, ZNF302, HLA-DQA1, LIPI, JAK3, JAM2, BAALC, FOXF1, INHA, CIITA, SLC7A2, CDYL2, PRICKLE1, ADORA2A, MME, NELL1, FOXC2, ASAP3, FAM180A, KIF26B, TMEM169, SHROOM2, MTLN, TP53INP1, ZNF563, PHYHIPL, RASAL1, SLC2A10, PCBP3, EMX2, DIRAS2, OR13A1, FAAH, TF, RBP1, GRM8, THBS1, LTB, ERICH2, CPXM2, SCNN1G, TBC1D9, SMOC2, MGAT3, ART4, TP53AIP1, UQCRHL, THY1, KCNN1, CSRP2, OR2A4, CAPN5, LYSMD3, CFHR1, ZNF493, DHRS13, FFAR3, HOPX, GNAT2, ISM1, TERT, LOXL4, SLCO4C1, HMGN3, PTGFR, SEPTIN6, CCL24, CLVS1, CFAP210, KIAA0319, PGM5, N4BP3, RARRES2, SLC6A16, C10orf88, SPOCK3, MYH13, ZBTB16, AKR1B1, ZNF347, CX3CL1, EPO, EPB41L4A, ZNF525, SYNDIG1, PAX6, DRC11, EGR2, PREX2, GPM6A, HSPB2, GSG1L2, RNF24, FAXC, RBM11, COL4A4, ZNF528, KBTBD11, PTGER2, RFTN1, FAM20C, LPAR1, ANKRD33B, PAH, TNF, TMEM200B, CRP, SLC22A2, BGN, HLA-DRA, FAM43A, SALL2, PRKAG2, AJM1, IL33R, APCS, FBXO27, TDRP, MAB21L3, AQP9, BHMT, UBE2E2, MAPDA, CYP2E1, REG1B, TRO, SYT7, PGA4, GLB1L2, TSPAN12, LYPD6, APOB, ACHE, CXCR4, LIPC, KAZN
Column: oncotarget-08-49839-s003.xlsx-KI2368higherexpression-ENSEMBLID
Caption: of 994 genes had > 5-fold higher expression levels in KI2368 than in KI2367 (**Supplementary Table 2**)

Genes (660): FRZB, PHYHIPL, MTLN, CAMK1D, B3GNT8, CRP, EVC, SPOCK3, DTX1, DLL1, ADORA2A, ARL6, UNC79, ERICH6B, SLN, RABL6, DYNLRB2, MXRA5, ATRNL1, TNFAIP3, RHEX, SYNDIG1, OSGIN1, SGIP1, MYH13, MEX3A, FOXF1, SCNN1B, UBE2E2, PDP1, NYNRIN, CTHRC1, THY1, RAB6B, LRGUK, RASSF8, GLDC, RIPOR3, NR4A1, SMARCA1, GPR37, RFTN1, MAP3K15, REG1B, CHST15, JAM2, DEGS1, CLDN16, PTPRS, CSRP2, ELAPOR2, WNK2, CLEC4E, TUB, DAAM2, NKAIN2, FAXC, DYRK4, IGFBP5, GPRIN2, NOG, ZBTB10, PTGIS, PLEKHS1, SUMO3, DRD1, CLCNKA, SLC13A3, MPV17L, DNAI1, NSUN7, ST6GAL1, SLC17A2, PSAT1, TMEM200C, ALDH8A1, FFAR2, OLFML2A, ANKRD1, MDGA1, EYA2, KCNJ8, SMOC2, REG3G, SLC43A2, FBXO6, CELSR2, CYP7B1, PXDN, HLA-DQA1, CAPN5, PHACTR3, MYRFL, HSPB7, BGN, CFAP43, IGFBP7, MAFB, CGNL1, RBM11, GNAT2, ZNF347, POU3F3, IL6, GPR85, ASAP3, HCAR2, ZNF302, ARG2, TMEM169, TP53AIP1, PAH, PLXDC2, KCNJ1, MGAT3, PMEPA1, SLC28A1, WSCD1, TGFB1I1, NID2, LDLRAD4, PLAAT1, EGR2, BOLA2, BCL2, RFX1, GABRR2, ADCY5, MYO3A, SLFN11, CYP2E1, BPIFA2, PTGS1, KCNAB1, CDH13, SULT2B1, TMEM200B, ARMH4, EHD3, EGFL6, MCTP2, PGF, RARRES2, SPECC1, DSCAML1, TNF, GLB1L2, SDR42E1, CCDC186, CFHR3, AKT3, ZBTB16, RIBC2, SLC2A10, MAP6D1, ARHGAP44, CEP15, KMO, RASSF2, CLU, OXCT1, SPP1, IL32, CADM1, CPA5, INHBE, SASH1, AQP9, ART4, ILDR1, BATF, AMOTL1, B4GALNT1, AOC3, C4A, NR0B1, SEMA5B, BCAM, NELL1, CX3CL1, LIPI, OLIG2, THBS1, ACSM5, ARMC3, KCNIP3, PROSER2, CCN1, ISM1, CRMP1, CPLANE1, NRG4, P2RY6, RNF144B, SMYD3, TRPM2, KLHL23, PDZD2, PODNL1, ADD2, LDB2, SCD, GAD1, FIBCD1, ZNF845, LOXL4, C10orf88, SNAP25, IL27RA, RNF24, CXCL10, OLIG1, RNF186, PID1, CYP39A1, CHRDL2, CCDC8, TDRD6, MAP1LC3B2, NXPH4, IL17RB, STON1, ZNF550, DUSP8, C4BPA, HLA-DRB1, ZNF879, PRKAG2, ACHE, BAALC, FOXC2, EPS8L1, FGFR2, PSORS1C2, PPP1R14C, AKR1B1, TAL2, RASAL1, SMO, RASL10B, TAFA2, CHAC1, COL4A4, HAAO, SHC3, PPM1K, PHIP, RAPGEF5, FAM20A, SESN1, LTB, KBTBD11, NKAIN4, PRIMA1, PDE10A, PAX2, LYSMD3, LRP4, MAB21L3, POPDC3, CLDN10, MOCS1, ABCG1, CYP2J2, ANO4, DLK2, ITGB8, CUBN, HP, MT1E, NRCAM, HJV, GRM7, ME1, MCHR1, CLDN1, PATJ, CHDH, PLCXD2, ACER2, GALNT14, MBNL3, PTGER3, UNC5B, FBXO27, ZNF470, SYT17, SAA1, ENPP3, CPXM2, BDKRB2, CD74, PROX1, RIOX1, HLA-DRA, ASPHD2, FBLN1, EPO, ZNF334, PPFIBP1, A4GALT, IRS2, FXYD1, ZAN, MEGF11, FOXL1, SYT7, HLA-DPB1, TDRP, NCAM1, HLA-DQB2, SAMD14, SOD2, EXOC4, UPB1, ANKFN1, SLC6A3, PRICKLE1, HCK, SLIT2, VCAM1, AJM1, MYEF2, CRLF2, SLC1A6, TERT, LOX, A2M, PGA5, DRAM1, CDH16, MMP2, VNN2, IL36RN, LPAR1, FRG2B, ST3GAL6, TCEA3, VSIG10, TMEM266, CITED4, CLCN4, MT1G, SAA2, RARRES1, SMAD9, ZNF599, CFHR4, ANKRD33, IL20RA, CNKSR1, CDH4, UST, TMPRSS3, ZNF83, KCNK2, ALPK3, TENM2, KIF5C, C9, CLVS1, LIPC, RETREG1, OR2A1, SLC7A5, UGT3A1, MME, MRPL46, ZNF528, CXCL8, KCNJ16, BPIFB2, DNALI1, LGI4, PHLDB2, DIRAS2, TP53INP1, SERPINF2, NLGN4X, CXCR4, KCNS1, GPC5, ERO1B, RLN3, KCNIP4, CAPN8, CLDN4, EMX2, CFAP210, RALYL, COLEC11, ATL1, LBP, NFKBID, IL33R, ZNF177, GOT1, KIAA0319, P3H3, S1PR1, ANKRD33B, PABPC4L, MID1, SLC13A4, SLC38A4, GABRB2, DAPK2, PDE9A, ZSCAN18, RNF180, STOX1, STK32B, AMOT, PSORS1C1, DMKN, PGA4, HLA-DQA2, RCBTB2, SMTNL2, DRC11, FAAH, NR2E1, EXO5, CCDC183, SDC2, CYP26B1, RNF212, TBC1D9, FAM107A, C11orf96, PCDH10, FFAR3, JAK3, CBLC, LRP2, TPST1, IRF8, PTGER2, SCAI, LRRC41, BEND5, LIMS3, SLC16A2, ZNF493, PTGFR, HOPX, SAA2-SAA4, RBP1, FILIP1L, FXYD2, JPH2, GPX3, PCBP3, CDH11, MSANTD3-TMEFF1, MLYCD, HTR6, PDGFRL, APOB, RAMP2, CRYGN, KCND3, SERPING1, MYLK4, CPB1, CERCAM, SLC6A16, SOWAHB, MAGEB10, ARK2C, COX7A1, KLHL4, SLC1A4, ACKR3, SERPIND1, TNS1, LYPD6, DDIT4L, LAMA1, CTAGE4, TF, PALM2AKAP2, SLC2A6, PREX2, MB, GRID1, SLC16A6, GLUL, HOXD1, ADGRG2, FSTL1, ADAM33, CD38, ZNF525, TNFRSF19, KIAA1958, HLA-DPA1, SLC6A20, ABI3BP, SLC34A2, SCNN1G, CD37, REG1A, APCS, SLC7A2, TMEM139, COL9A1, BDKRB1, KCNN1, SLPI, SORCS3, SYNDIG1L, MAP2, PHGDH, TEAD2, BMPR1A, SLCO4C1, CIITA, COLEC12, CDYL2, DHRS13, LHX9, CLDN3, FBXL16, ADAMTS1, CYP1B1, COX4I2, F5, ZNF404, POU4F1, CSF2, NDNF, SLC25A27, CCL24, BHMT, CENPS-CORT, SALL2, MRAS, FAM20C, WFDC2, KCNS3, SLC25A33, ASS1, HCAR3, DCN, PTAFR, ALKAL2, DNAI7, CLCNKB, GPM6A, HSD11B1, KLHL14, SEPTIN6, MYLIP, COL22A1, CPN1, PTN, KIF26B, NBPF15, EFEMP2, TEKT2, RGS1, SH3PXD2A, COL4A3, HRH2, BEX4, DENND11, TSNARE1, CCL20, ABLIM2, C1R, ZNF136, P3H2, RPS6KA2, HPR, OLIG3, DOK5, MAP3K1, FMOD, SSPN, BHLHE41, PGA3, CDHR1, PKD2, VWCE, DOCK11, SCN4B, CASP14, CD72, SHROOM2, CFHR1, N4BP3, SH3RF3, COL23A1, HLA-DQB1, KIT, TGFBI, GREM2, SLC22A2, GPLD1, CASR, CRYAB, ABCA4, POU5F1, PEX5L, CCL2, GRM8, TUBB8, SCIN, ANKRD6, NPTX2, NAT8, HCAR1, SCGB2A1, CD83, ZNF563, TRO, SORCS2, TGM7, PAX6, GABRA2, CFAP90, ZDHHC2, PGM5, FAM180A, RAB3IL1, OR2A4, FAM43A, MAPDA, INHA, EPB41L4A, ARNT2, TGM5, OR13A1, PAX5, COL8A2, ATP2B2, C4B, KAZN, DNAH9, PTGES, S100A1, ZNF439, ZBTB41, DOC2A, C5orf46, PLEKHF1, LEMD1, TMEM121, NOD2, ORM2, HSFX2, CD300A, TSPAN12, BCL11A, TRIB3, KCNJ5, HPSE2, ARG1, HMGN3
Column: oncotarget-08-49839-s003.xlsx-KI2368higherexpression-GENESYMBOL
Caption: of 994 genes had > 5-fold higher expression levels in KI2368 than in KI2367 (**Supplementary Table 2**)

Genes (19): P4HB, ALDH1A1, CFI, FTL, FABP1, CLCF1, ACSS1, C3, EEF1A1, PKM, SERPINA1, VIM, ASL, SLC28A1, FGG, SDHA, CP, IMMP2L, HDAC8
Column: oncotarget-08-49839.nxml--Up-gene
Caption: observed in KI2368, which may impact the expression of PDGFRB and other genes (Table **5**)  Gene variants found in MTOR pathwayRPTORPIK3R3RICTORHIF1AVEGFB

Genes (18): CRCP, DOCK4, APMAP, CITED1, POLD4, FTH1, CALR, CLPTM1L, RPL35A, CP, GAPDH, ALDOA, COL1A2, SPP1, PDE8A, APOL1, EEF1A1, ENO1
Column: oncotarget-08-49839.nxml--Dw-gene
Caption: observed in KI2368, which may impact the expression of PDGFRB and other genes (Table **5**)  Gene variants found in MTOR pathwayRPTORPIK3R3RICTORHIF1AVEGFB

Genes (14): VEGFA, VEGFB, PDGFRA, PDGFA, KDR, PDGFD, VEGFC, FLT1, FLT3, KIT, FLT4, PDGFRB, PDGFC, PDGFB
Column: oncotarget-08-49839.nxml--Unnamed_0
Caption: observed in KI2368, which may impact the expression of PDGFRB and other genes (Table **5**)  Gene variants found in MTOR pathwayRPTORPIK3R3RICTORHIF1AVEGFB

Genes (5): PIK3R3, VEGFB, RICTOR, HIF1A, RPTOR
Column: oncotarget-08-49839.nxml--Gene
Caption: observed in KI2368, which may impact the expression of PDGFRB and other genes (Table **5**)  Gene variants found in MTOR pathwayRPTORPIK3R3RICTORHIF1AVEGFB

Paper: PMC5564811
